Gene lists read by software from the paper's tables and supplementary files (Rummagene). Names were converted to human gene symbols, whatever the organism studied; row order is not kept.

Genes (10): GATA3 PIK3CA TTN CDH1 MUC16 KMT2C MUC12 MAP3K1 MUC4 TP53
Column: 41598_2020_58995_MOESM1_ESM.docx-0-Unnamed_0
Caption: = 0.819 (p < 0.01) and r = 0.789 (p < 0.01), respectively (Supplementary Fig.**S1**)  Supplementary information

Paper: PMC7002588
